Paper: PMC8522836
Gene lists read by software from the paper's tables and supplementary files (Rummagene). Names were converted to human gene symbols, whatever the organism studied; row order is not kept.

Column: oncotarget-12-2215.nxml--Gene
Caption: value p ≥ 0.05 for HWE in control and were excluded from further analysis. **Table 2**  General characteristics of CRC subjects and healthy controlsBICC1ZMIZ1-AS1LINC01475CYP17A1VTI1ATCF7L2HSPA12A
Genes (5): CYP17A1, VTI1A, HSPA12A, BICC1, TCF7L2
